Paper: PMC7176884
Source: Rummagene, which extracts columns of genes from supplementary tables. Genes are given as human symbols even where the study used another organism, and not in the table's order.

Column: JCMM-24-4533-s006.xlsx-Sheet1-Unnamed_1
Caption: as well as predicted by algorithms or verified by experiment, were ultimately obtained (Table **S5**)  Table S5  Click here for additional data file
Genes (372): NCAPG ESCO2 CCSAP BNC1 SLC16A7 TCF7L2 INO80D TRIM23 NDN C3orf70 QKI MYO5A RAD18 CARD8 ETV6 TPM3 SLC25A30 TRPS1 SNPH CPEB2 AIFM2 GALNT7 CFL2 NAP1L1 ZYG11B MPRIP TPD52 SHE TRMT10B C22orf39 PER3 AMER2 PSD3 ZNF587 ARHGAP6 NCAM1 LCA5 DNAAF9 TTC14 LHFPL2 PTCD3 TMEM106A MSN DCX S100PBP TXNIP HLF RTKN2 CHD2 WDR35 SLC2A3 FCHO2 MBNL1 LDHA CHD7 CREBL2 CUX1 GLI3 FAM222B STX6 CENPK FOXO1 ABCD2 ZNF25 AFF3 KMO RUSC2 PRKACB ABCC9 SH3PXD2A CLIP2 KLF9 ZCCHC24 USP31 SEC23A ABCB5 GPER1 SPC25 TMEM144 GDAP1 IPMK CDC7 TRANK1 SFMBT2 CHMP4C GIT2 TBC1D2B YPEL2 LHFPL6 ADARB1 XDH RIMS3 TMTC1 TMEM183A DHX15 FERMT2 DOCK4 LRIG2 PLAG1 CDK1 CPED1 CLASP1 AKAP13 NFIL3 TMEM33 SUSD5 MYCBP2 STARD13 GPRASP2 TJAP1 DGKH RASSF8 THBS2 SMAD3 SRF B4GALT6 CFAP97 PPM1F LPCAT1 ANKRD33B RBFOX3 ATP11C MAPK7 S1PR3 BMPR1B GPX8 FHL1 CA2 RIT1 DENND5A ERBB3 JAZF1 MRE11 CCDC50 NEGR1 RICTOR PDK4 SH3D19 HNF4G C11orf87 LRP1 ZBTB20 RNF19A TMCC3 PPP2R1B MTMR1 RFXAP KIF20A ALDH3B2 UBAP2L SRSF2 MAP7D2 ESRRG CRISPLD2 ZNF483 IL6R FRMD3 SNX1 ZEB2 CRKL SNAP25 ZEB1 ETS1 KATNAL1 BMERB1 MYLK NAP1L5 TVP23A HEG1 USP27X STAT5A PIP4K2B STXBP4 PDLIM3 FAT3 CYP1B1 MBD2 CPEB4 SAMD4A PTGER3 SLC6A1 STK35 CLOCK TMEM170B FAM241A ANKRD44 MBLAC2 NFASC FOXL2NB GATA6 TRIQK KCTD12 CBL TIMP2 BICD2 SHISAL1 BNC2 PLCL1 ANKRD40 LENG8 CELSR1 SPRR1A FGL2 LEPR ZFTA POLR3G NLGN1 ENSA ZDHHC6 MPZL1 MYOCD PPP1R16B VSTM4 GARRE1 NFKB1 SGTB RCC2 CORO2A TLE4 MTMR9 KCNT2 NIPSNAP3B LDLRAD2 DDR1 TACC1 CCDC102B MARCHF8 DACT1 PCNX1 LYRM7 PKD2 IL6ST FGF18 RBMS1 ZNF181 WIPF1 FZD6 SPRY3 PDPR RAB3D VGLL3 PSME3 ITM2B ANO5 HNRNPU CRIM1 ABI2 CYYR1 SYDE1 MTM1 ATM STAM2 CORO1C ARHGAP20 PPP1R12B GATA4 TAL1 FOXM1 DIXDC1 CD93 VIPR1 SMARCD2 TUFT1 CCDC93 ST3GAL2 CCND2 ZNF695 MCFD2 BRIP1 SMYD4 LRRC8B SLC35B4 RNF114 CTDSP1 PID1 MAMDC2 DZIP1 KCTD15 RALGPS1 AK4 HEYL LPAR1 CADM1 JCAD B4GAT1 RORA RIC1 ITPR1 PJA2 RAB8B RIC3 JADE2 DMXL1 KIAA1614 FREM1 ZNF333 BMPER RASSF2 CNNM1 RAPGEF1 LPIN1 FLI1 SRP9 SRSF5 NEDD4 DSC2 SLC35D3 MRPL19 BCL2 LDLRAD4 OSTM1 MAP3K3 PALM2AKAP2 PHC3 DYNC2H1 GNE HUS1 C1orf21 FAM114A2 VASH1 ARFGEF3 RACGAP1 ZNF532 LIFR ATP10D RUNX1T1 PDIA3 PPARA ABCG2 FZD4 NEK2 TMEM245 CHRDL1 DTNA FNBP1L ANTXR2 CYP4F11 PRKCB LIN9 PTGFR MEF2C NEK9 RPS6KA3 NOVA1 RASGRF2 ADH1B CCDC152 ITGA8 H6PD ABCD3 PHF21B TIMP3 CHM PRTG MASP1 ZNF641 KANSL1L YEATS4 PABPC5 SMAD4 PKP1 LPGAT1 MDFIC DENND5B UHMK1 NCS1 SLC8A1 HDAC4 FGF2 MTMR6 IRAG1 RGL1
